Paper: PMC5537703
Source: Rummagene, which extracts columns of genes from supplementary tables. Genes are given as human symbols even where the study used another organism, and not in the table's order.

Column: MOL2-11-965-s002.docx-0-Gene_name
Caption: SYBR Green or Taqman ® system, and the primer sequences are listed in Table **S1**  Table S1. Sequences for primers used in real‐time quantitative PCR. Table S2. Computational and curated gene sets for ubiquitination‐related genes (GSEA c2, c4, and c5)  Click here for additional data file
Genes (9): FBXO3, RNF148, HECW1, FBXW10, BRCA1, PRKN, SOS1, SOS2, UBE2C

Column: MOL2-11-965-s002.docx-1-AMFR
Genes (41): ASB2, CBL, APC2, ANAPC10, ANAPC5, BRAP, BIRC2, ASB3, ANAPC11, CBLC, BTBD1, BTRC, ANKIB1, ASB18, ATG7, CDC20, ANAPC2, BIRC3, BTBD2, BRCA1, ATRX, ARIH1, CDC16, CDC23, BRCA2, BARD1, BFAR, CBLL1, CCNF, CBLB, ANAPC7, ARIH2, BRCC3, ANAPC4, BMI1, ASB9, BCOR, ANAPC13, ASB1, BIRC7, CCNB1IP1

Column: MOL2-11-965-s002.docx-1-CDC27
Genes (39): DTX4, CISH, DET1, CUL5, FBXL2, CHFR, DDB1, CUL4A, CUL9, CUL4B, CGRRF1, DCST1, CUL1, DIABLO, FBXL15, CRBN, CDC34, CUL3, FBXL14, FBXL12, FBXO11, DDB2, CUL7, FBXL3, DTX3, ENC1, CDH1, CNOT4, DZIP3, FBXL20, DDA1, FANCL, FBXO2, FBXL18, CUL2, FBXL5, DTL, FBXL4, FBH1

Column: MOL2-11-965-s002.docx-1-FBXO21
Genes (42): FBXW2, HERC5, FBXO4, HERC3, FBXO43, FBXO6, FBXO9, HECW2, FBXO32, IRF2BPL, FBXO33, ITCH, IRAK1, HACE1, FBXO25, HERC4, FBXO44, FBXO31, FBXW4, FBXW12, FBXW7, FBXO3, FBXW11, FBXO7, FBXW10, HLTF, FBXO5, FBXW9, FBXO30, HECW1, HECTD1, HUWE1, GAN, HECTD3, HERC1, FEM1B, HERC2, KCTD10, KEAP1, FBXW5, HERC6, KBTBD7

Column: MOL2-11-965-s002.docx-1-KLHL13
Genes (47): LRRC41, MYCBP2, KLHL9, MDM4, MARCHF2, MEX3A, MALT1, LMO7, MARCHF6, MYLIP, MSL2, KLHL20, LRSAM1, KLHL2, NEDD8, MARCHF7, KLHL22, KLHL7, MARCHF1, MEX3D, KLHL24, MIB1, MAP3K1, NAE1, KLHL41, MIB2, MUL1, NEURL1, KLHL21, MID2, MDM2, MID1, MARCHF3, LNX1, MARCHF8, MNAT1, LONRF1, NEDD4, MOCS3, MARCHF11, LTN1, MARCHF5, MKRN1, MGRN1, MKRN2, MEX3C, NEDD4L

Column: MOL2-11-965-s002.docx-1-NFX1
Genes (46): RBX1, RNF103, PELI1, PIAS4, RNF123, PELI2, RC3H1, RBBP6, RNF114, RHOBTB1, PAX6, PEX12, RING1, RCHY1, RAD51, PEX2, PCGF5, RNF115, RNF113A, PJA2, PDZRN4, PCGF3, RHOBTB3, RANBP2, NOSIP, PJA1, PHIP, RC3H2, PDZRN3, RAD18, NFXL1, PRKN, RNF11, RNF121, PML, PCGF2, PIAS2, NHLRC1, RFPL3, RNF10, COP1, PHRF1, RBCK1, RNF111, PIAS1, OSTM1

Column: MOL2-11-965-s002.docx-1-RNF125
Genes (49): RNF145, RNF31, RNF19A, RSPRY1, RNF126, RNF26, RNF38, OBI1, RNF130, RNF44, RNF138, RNF181, RNF128, RNF166, RNF144A, RNF20, RNF6, RNF220, RNF7, RNF208, RNF216, RNF168, RNF212, RNF139, SAE1, RNF19B, RNF41, RNF40, RNF2, RNF34, RNF8, RNF152, RNF146, RNF175, RNF148, RNF144B, RNF24, RNF207, RNF215, RNF13, RNF167, RNF14, RNF4, RNF150, RNF5, RNF43, RNF187, RNF170, RNF135

Column: MOL2-11-965-s002.docx-1-SHPRH
Genes (43): TRIM27, TRIM22, SOCS6, TRAF4, TP53, TRIM2, TRAF2, ELOC, SMURF2, TRIM25, SYVN1, SPSB2, SPOP, SOCS5, TNFAIP1, SIAH1, TRAF5, TRIM24, TRIM23, PEDS1, TRIM13, TRAF3, SOCS2, TRAF7, TRIM17, SKP1, TRIM10, TRAIP, STUB1, SOCS1, SKP2, TRIM11, TRAF6, TNFAIP3, SPSB4, SOCS4, SOCS3, TRIM26, SMURF1, ELOB, TOPORS, SIAH2, SPSB1

Column: MOL2-11-965-s002.docx-1-TRIM28
Genes (49): TRIM32, TRIP12, TRIM31, TRIM67, TRIM3, UBA6, TRIM62, TRIM45, TRIM41, UBC, UBE2D3, TTC3, TRIM36, TRIM56, UBE2D2, UBE2E1, TRIM72, TRIML1, UBE2A, TRIM73, TSPAN17, TRIM37, UBA3, TRIM8, UBE2B, TRIM52, UBE2C, TRIM48, TRIM39, TRIM71, TRIM40, TRIM5, TRIM38, TRIM75, TRIM64, TRIM9, UBA1, TRIM33, TRIM63, UBB, TRIM68, UBE2D1, TRIM74, TRIM44, UBA2, TRIM4, TRIM61, UBA5, TRIM54

Column: MOL2-11-965-s002.docx-1-UBE2E2
Genes (43): UBE3A, VPS8, UBE2L3, UHRF2, WWP1, UBR3, VPS18, UBE2M, UBE2I, UBE2Z, UBE2Q1, UBE3C, XIAP, WSB1, UBE2H, UBR7, UBE3B, VPS41, UBR1, UBR4, UBE2T, VPS11, UBR5, UBE2K, UBE4B, CBLL2, UBE2J2, NSD2, UBE2R2, UNK, WDSUB1, UBE2G2, UBE2G1, UBE2J1, UBE2S, ZER1, VHL, UBE4A, UBE2N, UBE2E3, UBE2W, UBR2, ZBTB16
